Paper: PMC11043066
Source: Rummagene, which extracts columns of genes from supplementary tables. Genes are given as human symbols even where the study used another organism, and not in the table's order.

Column: 41408_2024_1055_MOESM1_ESM.pdf-6-RB1_-_26
Genes (13): ABAT, COL11A1, SEMA5A, FBN1, PEX13, BRK1, POR, COL5A1, GBE1, SCN1A, BEST1, CPOX, VPS13B

Column: 41408_2024_1055_MOESM1_ESM.pdf-6-ERG_-_6
Genes (12): EDAR, COL11A1, CTNND2, SLC6A5, DYSF, PLCG2, SCN5A, COL2A1, ADGRV1, GBE1, MYBPC3, FBN1

Column: 41408_2024_1055_MOESM1_ESM.pdf-10-Unnamed_0
Genes (37): DBNDD1, FAM229B, AEBP1, ERVH48-1, CD24, CCDC81, HPS4, GPR68, LPAR5, KCNJ16, MLLT3, NCF1, RAB3B, TAFA1, CAPSL, LRRC14B, CYYR1, CARMIL3, GRID2IP, GCHFR, FOCAD, MARCKS, SEMA6C, AKR1C3, MS4A1, EGF, COL6A3, KSR2, TCL1A, TUNAR, CD9, ATRNL1, TUBB3, GJC1, POPDC1, C14orf132, KCNMB3

Column: 41408_2024_1055_MOESM1_ESM.pdf-11-PRSS57
Genes (22): MYO1E, MN1, NABP1, GALNT3, DUSP5, DOCK1, GATA2, HPGDS, KDM5B, SLC19A2, PWWP2B, MREG, RTL8A, CHODL, MAP7, PCBD1, GLIPR1, CDKN2A, TBL1X, DNAJC1, CLIP4, TSPAN32
